Gene lists read by software from the paper's tables and supplementary files (Rummagene). Names were converted to human gene symbols, whatever the organism studied; row order is not kept.

Genes (46): MAPK8, CDKN1B, STK11, HMGB1, CREB1, LSP1, EPHA4, FN1, CNTNAP1, CAST, FGF1, FAIM, PRNP, MTSS1, HYDIN, CSF1, NCKAP1, CACNA1A, FYN, MGAT5, MYO1F, DCLK1, CLASP1, DNER, KIF5A, CDK5R1, PLD1, NRP1, GAA, FLII, HEXA, KRT17, KIF5B, CNR1, HDAC6, BAG4, RDX, SPOCK2, HTT, LRRK2, MYH9, PCLO, KLC1, APEX1, EPAS1, ROCK2
Column: ppat.1002971.pdf-1-Unnamed_8

Genes (8): TNR, USE1, SYNGAP1, TSC2, VIM, UBE4B, STRADB, TGFB3
Column: ppat.1002971.pdf-2-Unnamed_9

Paper: PMC3469654
